Source: Rummagene, which extracts columns of genes from supplementary tables. Genes are given as human symbols even where the study used another organism, and not in the table's order.

Genes (8): AR CDK4 EGFR IL6 JAK2 MAP2K1 MMP9 MTOR
Column: CCHTS-28-5-825.nxml-Table_1-Name; CCHTS-28-5-825.nxml-Table_2-Target

Paper: PMC12246733
